Source: Rummagene, which extracts columns of genes from supplementary tables. Genes are given as human symbols even where the study used another organism, and not in the table's order.

Genes (20): CCL11, CCL2, CCL3, CCL4, CCL5, CSF2, CSF3, CXCL10, IL10, IL13, IL15, IL17A, IL2, IL4, IL5, IL6, IL7, IL9, TNF, VEGFA
Column: nutrients-12-00368.nxml--Unnamed_0
Caption: = 31 women at 13, 28 or 35 weeks of gestation (p > 0.05, **Table 5**)  Cervico-vaginal cytokines and chemokines across gestation in pregnant women who received either placebo or probiotic treatmentIL·1J3IL-2IL-4IL-5IL-6IL-7IL-8IL-9IL-10IL-12p70IL-13IL-15IL-17CCL2CCL3CCL4CCL5CCL11CSF2CSF3CXCL10TNF-aIFN-YPDGF-bbbFGFVEGF

Paper: PMC7071157
